Source: Rummagene, which extracts columns of genes from supplementary tables. Genes are given as human symbols even where the study used another organism, and not in the table's order.

Genes (2368): SBSPON RBMXL3 SLC30A5 RBM4 KCNK10 ZNF622 ST3GAL4 SH2D6 LYG2 KLF12 ARHGAP10 XPNPEP1 TMEM150B ABRAXAS2 TNFRSF19 RNF19A NR1H4 OTULINL TECPR1 EFNB1 SCAND1 MAGI2 PKD2 SALL1 OR4F15 LRRC4C ZHX1 AGT NUS1 ZFAT NOMO3 NDUFS6 ADGRG2 DAXX SPSB4 IRS1 RPH3AL ATL2 ZNF207 KCNMB4 PVALEF IQCJ-SCHIP1 WDR12 EIF3M EPDR1 TMCO1 CBLB ARHGEF4 KCNJ16 SAMHD1 GRIN2C MORF4L2 TNS3 L1TD1 EML1 DEFB131A LINGO1 GRIA3 TANC2 RNASE3 CARD11 TFCP2L1 RTTN BCAS1 SIM1 SMIM10L2A MYO3B DCC ACRV1 CLDN24 SDR42E1 KDM5A DACH2 KLHL32 ZNF585A ACO2 C1orf21 PDK3 AMBN GALNT13 LRRC30 CD209 ABCC12 TAF4 SPAG17 TNFAIP6 IQSEC2 HOMER2 RARB GABRG1 ITFG1 CEP164 MTAP LMLN ARHGAP20 HK2 ALX1 ADAMTS19 SATB2 RBMY1J CIRBP PLPPR1 CLEC16A STRBP RUMY2 TAMM41 ID2 HAPSTR1 FKBP8 SOX30 ZNF75D CNTN6 BTRC PPM1H ANK2 COL4A1 DAD1 TIMP3 ALDH1A2 ST18 ST8SIA1 FKBP15 TAOK3 RALY BRINP2 CD3E IL21 AIMP1 OR10G2 HS3ST3A1 TRAPPC9 DOCK8 FOXP1 CCDC93 TWIST2 CORO1A GC ITPR2 LHB PSMB2 BRD4 TFAP2B KCNMA1 SGCD DMBT1 ALDH9A1 DCAF12L2 ZIC3 GNPDA1 OR10R2 IL36G ADRA2A F13B DMRT1 NPBWR1 SPIDR FANCL LTA4H PLA2G5 SLC7A10 ROBO1 PAK5 PCDH8 NOLC1 NLRP3 PCDH17 PDE6B NME7 PCDH11X RBPMS C10orf90 TOX HCCS UACA ATRNL1 PDHA2 BCKDHB SLC24A5 FLNB HNRNPLL LHPP KLHL4 TSPAN17 CRB2 EDIL3 ZNF517 EYS SRPK2 CNTN3 TMEM229A ZNF716 IGFBP7 SULF2 TENT5B ALG2 SH2D1A SGCG NEXN THSD4 LYRM7 RPH3A TNRC6C EIPR1 RBM19 ANP32A FEM1A ANKRD11 LUZP2 VPS13D GPD2 TMEM248 CST7 PITX2 COBL COQ5 SLC38A2 LRRC18 RASGEF1A AUH KCNIP4 CACNA1S RAD18 WDR72 CCDC196 ZNF114 LSM14A CASK ATP2B2 CYB561 AR ODAD2 CNKSR2 SMIM24 KLF11 RALGPS1 ATRX CCDC178 ZNF648 AGTPBP1 TRPA1 TFAP2C MTARC2 IL12A PGAM1 PHLDA2 FBXW7 CDC42BPA CALCRL FAT3 PXYLP1 NECAB1 ZNF763 NUDT12 ADGRV1 PADI4 CD160 AGBL1 KCNT2 MS4A8 AREG HDAC9 MYO5A PIK3R1 SLC27A6 EPHB1 SLC5A8 CERCAM DEMA1 PLCE1 FMN1 C16orf78 SETBP1 ENTPD1 CDH3 BICRA MGLL CORO2B RGS7BP NFAM1 PLS1 FAR2 MFHAS1 IRX4 CPNE8 TPRA1 CELSR3 SETDB1 GTF3C4 ZNF768 NKAIN3 EDA IGFBP3 CTDSPL CCNL2 TRIM44 NCAM1 PLGLB2 LYRM4 GOLGA7 DDX18 MRM1 KIF5A GLB1L3 DTNBP1 TPPP C1QTNF9 TACC1 PPP2R2C OLFM3 IL22RA1 CNOT1 ZNF24 PI4K2B UBE2D4 SHROOM3 ZNF250 CDC14C SMAD6 PAN3 RREB1 CNTN5 ADAMTSL3 MCTP2 USP44 MAST4 HBP1 ZNF718 FRMD6 C3orf80 RASL11B GHITM PNPLA4 SLC25A30 TMOD2 PRDM9 ARID3B DYDC2 CDH4 CAPN5 SNX7 PELI2 HDLBP LPGAT1 SLC4A3 RBMXL2 RBM34 LVRN PLP1 EPHA3 FOXI2 NDST1 ARAP2 SAG TENT4B DPP6 KCNMB2 NFATC2 UBE2U PLPP3 SLC20A2 LSM12 PSPH ZC2HC1C CHD1L CMTM6 GLYATL1 CTLA4 RAB12 TJAP1 FCRL4 TSHZ2 MFSD6L PRR5L DAZ4 FLT1 SLAIN1 YTHDC2 FSCN1 PLEKHB1 GALNT17 PLAC1 MVB12B SLC6A17 PTER RAB28 PJVK CT45A1 PLAGL1 NAPG GPAT3 LRRTM3 SEPTIN6 PRPS2 CLMP TAF9 MPRIP DPYSL5 KCNA4 C11orf96 RNF144B PPP6R2 TMEM59 MTR FHIT EPPK1 SFTPD CDH13 BAALC PHLDA3 MBL2 SUPT3H NEK10 CDY1 GATB FAM133A ATP6AP2 H4C5 CYTH4 ABCC1 ADAMTS9 SCN8A TEAD1 PHYHIPL OR2J3 TMEM254 CFAP77 RAPGEFL1 IL20RB LHFPL3 RGS2 DCAKD TNRC6A DMXL2 BSX ACOT7 ESRRG RFXAP NEU3 GNS ZBTB38 AP5Z1 SOX11 MYO7B AP2A1 NPTN MTUS2 LDLR ENTHD1 OSTF1 GML NRROS MRTFB SYBU SMKR1 GRHPR C18orf54 NSG2 SENP7 CNOT6L ALDH1L2 FOXP4 SMOC2 SHISA9 PRKAR2B PAX3 MTNR1B LAMP1 IKZF2 PDE4DIP DEK PBDC1 WWC2 FTHL17 CDIN1 GSDME SOX2 SMDT1 SORCS3 C16orf95 MESD C1orf162 ACTR3B ABCC11 PWWP3B GET3 DUSP26 DIRAS1 OTULIN FAM135B MKI67 TOM1L1 SLC16A7 UNC13C LATS1 FLRT2 KANSL2 GRAP2 VCX2 NLGN3 CAPN3 RUBCNL HMCN1 AIP GPR101 PLEKHA7 DRD1 COL23A1 NXPE2 KCP METTL15 H1-10 ZIC4 ATP5MC3 IL7 KCNE4 NCBP2 KRT31 SVIL ANKRD55 MARCHF11 XYLB ADGRL1 ESRRB IMPG2 MAGEB2 NOL4 LRRC37A TAFA2 GLIS1 WDR75 POTEB PPARD PHKB CASD1 KRTAP21-1 HS6ST2 TMEM38B RGS6 OPRPN POFUT3 BNIP5 UCKL1 FBN3 NCOR2 S100G MOB1A ADGRL2 ELMO1 KCTD16 TRIB1 OR2V2 MYO5B FIGN TBCC MAF TNS1 SUB1 FIBCD1 ANKS1B TMC3 SASH1 RP2 ETNPPL TMEM267 ADAM12 DKK2 CLDN14 SLC35F5 BTBD7 RBM39 NOXRED1 NAB1 RGS17 ZNF385B ARHGAP12 MYOC ANO10 IRS2 PRP4K ENOX1 SEMA6A HLF CD28 RAB11FIP5 BANF2 C12orf42 ZNF574 KCNG1 PKN2 HRK UBE2E1 NTRK3 TM2D3 BTBD2 UXS1 CHST11 EXD3 RAB27B CSF1R SMARCA1 STPG4 ATF4 RPS6KA2 HEATR9 NLGN1 RUMY1 NFE2L3 USP33 F11 SCAPER PEA15 CNFN ELP3 PRIMA1 PTP4A1 CPQ UTRN ESX1 MPEG1 WNT3A CC2D2A LRRN1 RWDD1 PRPF38B GSG1 USP47 RUFY1 ASMT RFLNB TMPRSS2 MSRA LPAR1 PSMF1 MCM10 SLC25A13 RFC4 CPXM2 GRID2 TBX4 CBX8 DIPK2A SCARA5 RIOK3 ALMS1 ZNF267 USP12 NFIL3 TMEM68 LEFTY1 TRIM9 PGBD4 MAU2 ADARB2 EPS8 FOXB2 UBE2K EIF4G2 NELL1 ABCB4 TOR3A DOCK9 ALS2CL ZPLD1 BARD1 ALLC SHANK2 CCKAR RBX1 ID3 PIK3CB TRA2B SLC27A3 GPR137B HVCN1 RASA2 NOG TRAM1 TARS3 MROH1 CDS2 UBR4 PDPN EGR4 ARHGEF9 LRATD1 FGF12 TASOR PAX6 MTRR STMN2 ZBBX TAF12 FASLG EDN1 CAV2 CYREN FBXO38 AADACL3 SLC6A15 PRRC2A IGF1R NDFIP2 MAP3K20 TRIM43 CD177 SLC44A2 APBA2 ITGB1 DYNC1LI1 STOML2 HDX DMAC1 CLINT1 PTOV1 RALGAPA2 PTPRU SV2B PBOV1 MYEOV CASP4 CHRM3 CRYZL1 GPR150 CA13 KDM2A STMN1 LCORL BCL10 STT3B CDYL PNRC1 STIM2 RIN3 SPTLC3 STRIT1 CPSF4 OXA1L INTS6L MEP1B LSAMP GZMB KCNG4 SS18 GCFC2 PLXNA1 GGH GCNT4 MANEA NDFIP1 ABCB11 DDX5 DEPTOR OLFML2A CFAP144 CCDC186 SRGAP3 ROBO2 EIF3C SPHKAP P3H4 ZNF92 ATE1 RFX1 WRAP53 PRR20D NCKAP5 CDKN2A NAV2 GTF3C5 PLXNA4 ALPK1 UFC1 TYRP1 CIB4 OGFRL1 WDR41 GIGYF1 MLANA RPUSD3 PCDH15 SIK3 TBC1D22A FBXO46 PEDS1-UBE2V1 NTM NRP2 MARCHF1 BLTP3A SHLD1 CDON SLCO4C1 FBXO33 GALNT5 IRX5 ITPRIPL1 FAM241A CDH6 RTL9 CTSO LRIG3 MATN4 LPP HNF1B ZFAND2B FNBP1L MIIP PDZRN3 CD4 COL2A1 CYP7A1 PRRT1 LBH SCG5 TLE1 NUBPL CHRNA9 GPAT4 RIOK2 ARID5B RNASE10 PRDM5 RBBP7 ATP6V0C TGIF2LX MTSS1 DLC1 C14orf180 CCR1 FBXL17 CEPT1 PTPRS TGFBR3 NEK11 DOHH BEND2 GAB3 SGIP1 HS3ST5 FNDC3A GMFB RIMBP2 KIF5C EPB41L5 ADGRB3 CPEB4 PSME4 CNOT2 DACH1 ADD3 PLA2G4A KCNJ6 NHLH1 ANK1 LGR6 TM9SF2 SPOCK1 AGA GLCE DYNC1I2 NPNT TSHZ3 SLC15A4 KIAA1217 SLC6A6 CTRL WDR17 ADAMTS1 HEPHL1 DTNA ATP13A5 TANC1 RUMY4 NEUROG1 PABPC5 NLRP14 MAMDC2 KRT80 KRTAP5-6 ATP2C1 TM4SF1 STK33 CFAP276 SNX32 NTRK2 EIF2AK4 MTMR9 SPON1 ABHD5 CCL28 C8orf89 ANKRD30A ACKR3 P3H2 C11orf65 RNF169 CCSER2 SLC35D3 REV3L LRRK1 NMU ADRA1D HTR1F NR2F2 ST8SIA3 RIMS1 TFPI2 ZNF621 SLF1 CSNK2A3 SFRP1 BARHL2 IWS1 TP63 NCOR1 RHCE MAGEA4 HNRNPD PTPRD MECOM MTX3 CELSR1 IRX3 PPP2R3A EYA2 BMX PTN CRYGD ANKRD62 RYK TMEM100 UNC5B RIT2 RAPSN KLHL24 GBE1 GRIK4 ZSWIM2 CELF1 BMPER DENND2A LARGE1 TACC2 CELF4 ANGPT1 SCART1 MID1IP1 SLC23A2 PRICKLE3 SCNN1B PUS7L VPS39 RBM47 DCN ARL2BP TNXB SPATS2L KLHL29 PLA1A RPL21 GSG1L BMPR2 RNF217 CDADC1 KCNA5 CDH8 ACAN SYT4 COX6C HNF1A PLA2G2A TLE4 KHDRBS3 IMMP2L LRRC55 USP51 HTR1E UNC5D CDK15 CALHM3 RDH10 DAPK1 CLVS2 SQOR AJAP1 SYT15 TRIR FAF1 MYO3A NOMO2 PCDH10 VAT1L ARX FDX1 ASH1L F10 RYR3 RANBP17 NAALADL2 PPP2R2D LRRC3B ARSG TMEM38A FGF7 CSNK1G3 BCOR CFTR KRTAP8-1 OXCT1 CXCR5 C17orf75 APMAP PRSS55 FAM193B STC1 OR2G6 STAT1 LYPLAL1 LAMP2 ADGRL4 ACVR2A ASB18 MRC2 BOD1 SEMA5A CLCN5 UGT8 FSTL3 SAMD3 KIAA0040 TXNRD2 SOCS7 FGF16 UBE2T C11orf87 ADAM29 PPP1R15B SLC8A3 POSTN CDRT4 FOXL2NB SGSM1 DAP POGZ NTNG1 FAM20A GALR1 RAD23B VPREB1 ITGBL1 ICOS PIK3C2G MME IFNE SPAG16 FOXN2 EEF1A1 GPN1 STAC RRAGC ALG10B FOXC1 KMT2C NUP50 GFI1 SRP54 HADHA MPDZ CDKAL1 INHBB KLF4 REPS2 OR5T2 AKAP8L PDHA1 RYR2 PRLHR PTBP2 CDK6 PPA1 GLUL FSIP2 BIN1 TSPEAR PDE5A CCZ1B ATG4B SIAH3 ANO3 CTIF DMRTA1 RPS29 CHMP4C PPA2 HS6ST3 ARFGAP1 CAMLG LRRC9 COL13A1 NLN CSNK1G1 FAM13A CAPN13 AQR NUAK1 ZNF521 ZNF326 PRKCA TRIM24 PSMG4 TCL1A DNAJB9 MYO16 TNFAIP8 GREM2 PPP2R2B GARIN6 GADD45A AP4S1 SMYD2 ERG SPRY4 ADGRL3 DDX53 CDH2 MIMS1 ZBTB20 TPST1 C1orf53 FGF13 ADGRD1 HSPH1 IPO11 TPK1 GLT1D1 SLC30A8 KIT ZNF638 SLC25A52 CACNA2D3 TTC29 GRIK2 THOC2 BRINP1 LRMDA USP25 CTNND2 IDO2 CHRNB2 C1orf94 ADRM1 BCL11B KIF26B TTC14 UBL3 RGS12 MEF2A KRT76 ADAMTSL1 PKHD1 CLDN20 FAT1 WBP11 MEF2C FCRL1 ASIC2 ELL2 TENM2 SNX30 TMEM132B PKP2 VCAN FCRL3 SLC25A32 F3 NXPE4 TMEM121 FZD8 EFNA5 TUBE1 OPA1 C11orf21 TRIM42 PLXNC1 SKI MTM1 PXDNL STK10 FUOM FAM20C DOCK1 MGST1 CHL1 ZFP64 PDE1C RAB32 CHCHD3 ACAA2 ADAMTS5 SPIN4 MTMR14 FECH HPSE2 API5 CCDC90B KLHL1 IPMK SMIM30 PLPPR5 SMTNL2 EPM2AIP1 ZDHHC17 UBE3D ZBED8L EIF5AL1 CCDC63 NSMAF THADA SALL3 OR2T29 EDEM3 R3HDM1 ADCY8 PHF12 EMG1 EN1 PLS3 TAT SNAP25 BMS1 OR6C1 HMGA2 SERP2 SLC47A2 CNTNAP5 C20orf204 MGMT TMEM14A MRPL32 B4GALNT3 TMEM125 CLK4 SACK1B SLC10A4 NKRF MAD2L1 FAM76B RPS4Y2 JAG1 BUB3 USP46 SEC22A NCKAP5L SND1 MAP2K6 VASP GPATCH2 ANKRD9 DNTT TRERF1 ZNF423 SNAI2 C1QTNF3 MDM2 NECTIN1 FAM133B CNGB3 FGF10 UQCRFS1 DAPL1 HNRNPA1L2 NOMO1 TPRG1 EPC2 RPRM CRADD BACH2 ZFHX3 HLA-C RND1 MAOA CBR1 KCTD15 PSD3 ZNF764 PRL ZNF438 MANEAL PCM1 MED15 EHBP1 KPNA1 MBNL3 SEMA5B ANK3 TSEN15 EEF2K HIPK2 PLXNA2 KIAA0930 RXRA RYBP PTH RBFOX2 TLK1 FABP12 SYT2 TBC1D1 ZNF703 DUSP10 TMEM178B ANKFN1 TSGA13 SGMS2 TRIM32 RAB14 BICC1 RHOQ CDH12 BEST3 TDRD9 FST EBF2 FLACC1 KCNK2 TBPL2 RAD51D LAMP5 NTN5 PHTF2 PMFBP1 PPARGC1A EGR3 RASEF ANKRD50 RSL24D1 KAT6B EME1 ANKRD36B STS DAZ3 TMEM26 SLC35B3 EML2 DAB2 SLC27A2 ABHD12 FGF20 MDGA2 KCTD3 CENPN WSB1 PTCHD4 PPP1R36 RBMS1 CDH11 CYBB ZBED1 EFCAB5 SH3BGRL BTG2 ARHGAP18 RERE BTBD9 BCL11A ASPH PRDM11 SHOX2 URAD TSPYL5 DIAPH1 HBZ WT1 TRIO QTMAN USP7 MYLK NCR3LG1 DEFB108B CACNB2 HTR2C KIF2A SMAD2 ATXN1 XYLT1 AMPH HEXIM2 VWA7 SLC45A1 CAPSL NANOS1 DPY19L3 ITGB5 KANK1 MAPRE1 CYLC2 LMBR1 PDE4D HSD17B4 FAM114A2 FUNDC1 KCTD1 COP1 ACTBL2 FAM184A CACNA2D1 PLCB4 PDZRN4 FRK HHLA1 XIRP2 NXPH1 BUD13 PCLO RBMY1B ADCK1 GDI2 EGLN1 CRISPLD2 MYRIP KANSL3 KCND2 SLC39A11 SHB HLX GEM DRGX CHD4 MTERF1 HIVEP3 ZSCAN1 PPP2R2A PYDC2 SLC4A10 PDC WSCD1 ARHGAP8 EPB41L1 RCN1 CHST15 GRM7 TPBG ZNF281 SLC5A11 CNTN4 NEDD1 OGDHL AKR1C2 DUSP4 CNTNAP3B RBFOX3 AFTPH KIRREL3 WBP1L PCNX2 DOK4 EPHB3 YAP1 GALNT10 ALPK2 CA10 IFNG GLRX3 TLR5 DPF3 HYDIN EXOC6 CORO6 HACE1 RBPJ PBLD MMP16 FTO CHRNA7 RGPD4 ZNF628 ZC3H12B TECPR2 INSC PSMD7 SLC38A1 ARHGAP32 B3GALT1 MRPS18A KCNA2 RAB2A COCH PKP4 ZMAT4 HCN1 IFNLR1 DENND1A LRP1B PABPC4L ABTB2 MTDH OPRM1 ZMIZ1 DYRK2 KCNB1 TLR1 USP32 XKR9 NRXN1 SEMA3D ZNF705D RASSF9 GUCY2F MAGI1 MTF2 ADPRHL1 LDB2 ZFR N4BP1 COXFA4 CCDC85A BTG3 POMGNT2 ANKRD53 GPR141 TMEM252 FAM47B CLEC11A LPO BCAT1 HS3ST1 DDAH2 GNLY CCN6 CFAP47 HNRNPR PJA1 TEX11 ZNF507 TMEM114 CCL26 AK7 WASF3 RAD17 NDUFAF6 TNNI3K RIF1 PGBD5 CNTNAP2 DSC3 BEX2 SIL1 USP20 GLRA3 NMT2 SMARCA2 CSNK1A1L OR2T8 FNBP1 SUPT6H AKR1E2 MAT1A EBF1 LAPTM4A MAL2 FARS2 ALDH8A1 FSTL5 ZNF644 HS3ST2 ZNF333 OR6Y1 NSF ADNP2 THSD7A SDK1 POM121L12 OR1D5 ARB2A KTI12 PROKR2 MMADHC ARHGEF12 HTR1D CAGE1 TENT5D TIMMDC1 MOSPD2 HDGFL3 STXBP6 SV2C GALNT8 KRTAP23-1 CHN1 DIRAS3 B3GAT2 ADGRA3 PARG RORB BTNL9 CFP AKAP8 SCHIP1 LAMB1 CIAPIN1 RBBP8NL TAC3 DEFB130A ARHGAP6 BCAS4 CRYBG1 HAO1 AUTS2 PRKCH RASSF5 PRMT6 RSPH1 ALG10 SLC22A16 CDH10 KIF16B KCNJ15 MID1 PLPP4 PPY SMIM10 DEPDC1 SSR4 IQGAP1 HNRNPUL1 RASA3 PTPRG NAMPT FBN2 ISYNA1 BARX1 CYP2U1 NSG1 KIF1A SH3KBP1 SLC25A5 CHD6 RBP2 TENT5C EPB41 ABCB7 TRIL RAPGEF2 ZNG1B AGAP4 PIP4K2A NAV3 SCAF4 CACNA1A CARD18 E2F8 TBX3 SLC68A1 FAXC ZFP42 THSD7B RCAN2 CASTOR1 RHEB KREMEN2 SLC1A2 FOSB PRCP FOSL2 SLC25A38 FAM43A L3MBTL3 TTC8 UBASH3B ARHGEF28 ABCF2 KDM6B ATP6V1C1 ANKRD46 EVC2 SYNE1 PRSS54 SEMA3A GRIN2A CPNE5 MBOAT1 FAM78B GGTLC2 SPATA31D1 KDM5D MPPED2 TENM3 SLC5A7 PPEF1 SMARCC1 ACTN1 KDM5C TAFA3 NPY TRPC7 P2RY10 PTDSS1 SLTM SPANXN1 FBXW11 URB2 OTOS UBE2E3 ZNF444 SLC19A2 RRBP1 NFATC1 LMOD2 ANKEF1 CER1 NKX6-1 CHN2 TRIP10 NMBR OLIG2 PARD3 AUNIP TRPM3 SLC25A28 GSN SMC3 SUCLA2 NOVA2 ERC2 KCNJ2 UIMC1 RALA SUDS3 ALK LAMA1 C12orf75 SHISA6 MEIS2 PHACTR3 KCNH5 PCSK5 GLI2 MAGED1 PLEKHA5 MED24 NR3C1 ICE1 USP26 FHOD3 ACOXL IMPG1 ARHGEF16 NSD1 PFKP PRCD KRTAP19-8 TNFRSF13C SVOPL WHAMM RGS18 PIGN IQGAP2 CSMD3 TMEM117 EMCN IP6K2 OTP TFPI PDCD10 CTXN3 PCP4 DAOA ME3 AP1S3 TRPM7 TSN RGS4 GPR176 ZNF80 SLC35F3 GRAMD2B PLAAT1 C1orf87 MED13 PPME1 KCNH1 SHISA2 SLC46A3 SOX3 TAF7 NRCAM NBAS DDX55 SLC17A5 GRM1 PTPRT NFIC ING2 GREM1 JARID2 BNC2 SLC13A1 RPA4 STK32B FOXO3 RABGAP1L CLIC5 SP3 GBA3 ATP8A2 SPTBN2 PWP1 NKX2-2 GPAM ADTRP C4orf33 RPN1 ZNF544 UTP6 MGAT4C WDR37 GPR26 NOVA1 RACK1 CD83 ANP32B PEX5L TNR ZNF709 RALYL PRMT2 OR13C3 TRAM1L1 RASSF3 ETV1 GSTA3 GHR RASGRP3 KRT38 CRP FBXL7 PATJ MYLK2 CAP2 SUN2 THOC3 NTN1 RCC2 SOX5 CPLX1 RASGRF2 EVL PARP11 SOX14 CDH18 DYNC2H1 POU5F2 KRT2 DDX25 ANKRD17 DCAF8L1 PREX1 MTMR2 DCLK2 ZDHHC14 CD93 WWOX NCAPH LIMS1 EIF2AK2 DMD GAPVD1 PRAG1 POTED VRK1 LMBRD1 TPM4 RHAG MDFI ENKD1 ING3 CMSS1 MIMS2 PIK3R5 ILF3 FOXN3 TSBP1 SLC35B4 EYA4 RAB3B COL3A1 WDR3 SP140 DOT1L NEDD9 ZNF280B CCDC81 RGMA MRPS30 AGMO AGGF1 CASQ2 BPTF KDM6A LURAP1L EPHA6 ZNRF1 RPS6KC1 TAF1L RUNX3 USH1C SCN2A SPOCK3 GTF2A1L ZFHX4 HELB PCDH7 CHCHD6 TXN2 NDUFV2 TMEM230 SDHAF3 BMP6 LRRTM1 CD109 DLG2 TTC7B GALNT7 GNAI2 ZNF451 HAS2 BCL2L11 COL1A2 TAF3 CTR9 SNRPN AGXT2 SLAMF7 SNX13 EPHA4 KLHL36 NT5C2 HDGFL1 XXYLT1 MITF RIPOR2 INPP4B TCERG1L DAO DNAAF5 GAD2 NDUFB7 CWC22 GPHN CIMIP1 NARF OSGIN2 B3GLCT NEBL MAST3 NAF1 AEBP2 FAM186B ZNF670 CWC27 NOC3L PLCXD3 UBD MAN2A1 PLEKHG1 TENM4 FGF4 USP4 HNMT DOK6 LAMA3 BZW2 EDN2 CBFA2T3 CCSER1 CFAP20DC ING4 LAMB3 FRMD4A UNC93B1 PPP4R3C LEPR FOXA2 NOS1 SLC4A5 ZNF431 TMEM170B S100A7 ADRA1A DOCK11 ABRA MMP7 RAP2A NRN1 ATP8B1 NCOA4 SUCLG2 LRTM3 CEBPB CMC1 ADAMTS18 S100A7A ETDB CNR1 EMSY CCDC180 LSP1 KDM5B PRH1 DKK1 RORA GLRA2 WTAP MN1 HEPH EGLN3 SLC22A15 MAPK4 NUP35 ZNF385D TMEM268 NFIA FGF14 DNAJB6 UMAD1 ACSL3 C2orf42 ITPR1 ZXDA WNT7B STEAP1B B3GALT2 PALLD GNB4 TARS1 MYO18A GALK1 ADAMTS2 TMEM243 SYNE2 ATP9A F9 FNDC5 ASB1 PODXL EIF5A2 CHST9 RND3 PNMA3 CDH22 INTU TSPAN18 FEM1C RPA1 WDR20 SNTB1 GALC RBFOX1 ANAPC10 IGF2BP1 ATP1B1 KCNQ2 PKIA COL15A1 DENND5A LRRIQ3 RPL19 LRFN5 TMTC2 TIMP1 ST8SIA4 HTATIP2 PTGER2 FAN1 CAMSAP1 DLGAP4 CSTF2T LGALS9B CCDC71L NOAZFP GFRA2 SH3PXD2B N4BP2 RBM12 VPS41 FAAH2 C20orf144 RANBP3L RAB1A ADAMTS3 MS4A15 PNPT1 EXOG MAPK1 SHE AMBP GPC4 NRXN3 VPS11 ZDHHC21 SERPINI2 DEFB118 DUSP14 EFHB RBM3 INTS8 NAT1 ANO5 UTP23 CADPS SPEF2 COMTD1 PHACTR1 DDX10 TCF7L2 DNER DGCR2 HS6ST1 NIBAN2 NUDT11 ARID1B MTX2 IDNK DNAH8 MCM5 GM2A FOXD2 MYT1L POF1B SYNDIG1 KIAA1549 CLEC10A CYYR1 TARDBP IGLL5 SMOC1 ERI3 KCNH8 HTR3A TMX3 BHMT RLIM FCHSD2 TLR4 EPC1 OSBPL8 PID1 LIPI IRX6 PALS2 ANOS1 NUDCD1 SEMA6D ZNF608 SPMIP6 AIDA DNAH7 DRD5 TRRAP ABCE1 SPRY2 MACROD2 BRCC3 QKI LRRC7 KDM4C HTR4 PRR16 TAF1 TTC3 CD86 MICAL2 PDE8A PSMA4 PACSIN1 TBL1X TMEM200A SEZ6L PCDH11Y MYO1E PRPSAP2 OPRK1 NPHP3 NONO LRRCC1 GRIP1 VMA21 NEGR1 C16orf82 FAM111B GPR55 SLC22A11 MSX2 FBXO16 POU3F4 CCND1 MANF NR5A2 TAS1R2 FABP1 RYR1 NRIP1 CCNG2 RNF128 SLITRK6 UBE4B YIPF5 SARDH PFDN4 RAP1B CSMD1 PABPC1 VIP SLC2A13 NFASC TAF8 SPHK1 MIS18BP1 IQCJ MPPED1 MAP3K5 RFPL4B MDM4 FYN GRIA1 CCDC59 MAML3 CCDC112 PEG10 IKBIP RFFL BRINP3 NR3C2 PPFIA4 KCTD8 OR2T5 BMP15 KLHL41 DGKB BBS2 SOX6 MTA1 FAH IL1RAPL1 QDPR CBLC TPD52 SUPT20HL2 STK11 TMEM132D NHLRC2 EPHA5 OTOA RNF141 ACSF3 HOXA3 TRIM67 PIP5K1B GYPE AFF2 CCDC171 DHX35 SLIT2 PGAM4 PSD4 PAPSS2 QPCT SCML4 LRBA COL21A1 ZHX3 EGR2 TIAM2 ZNF704 EPX DST AKAP6 NUP85 TICRR ELOA2 ZNF556 ADCY2 FGFR2 SOS1 SPAG9 NETO1 KCNC4 DDX42 RPS23 UBE2G1 FAT2 PROCA1 TIAL1 CXXC1 GATA4 SMIM32 IRAK1BP1 GLT8D2 LPL SLC38A11 SULT2B1 OTC FMR1NB CRBN CUX2 CC2D2B DIP2B CDH7 GABBR2 MATN2 PLCH1 C16orf96 MGAT4A GPR20 DCLK3 GNAI3 ZC4H2 BANK1 PBX1 SLC14A2 NOX3 WDR82 CPAMD8 PCDH19 TGM5 POTEC KCNC2 TMEM18 RRM1 TDRD1 TFF2 UNC13D PRRG2 CTNNA3 GFRA1 FUBP1 BIK ZNF479 MGST2 RAG2 GRM5 HMGCLL1 SLCO3A1 LRRC37A3 FOXL2 WDR70 MAGEA10 PEBP4 KCNQ5 NEDD4L CCN3 SLC52A3 SOX21 SNX20 ARHGAP15 SNX18 MARCHF5 KMT5B SYK CDK5R2 WFDC12 PLCL1 SLK SPANXN3 NPAS3 LIPE TRAK1 SLC8A1 RIN2
Column: ppat.1013524.s002.xlsx-YY1_and_TFAP2-Unnamed_17

Paper: PMC12445741 (part 1 of 2)
